Paper: PMC7790827
Source: Rummagene, which extracts columns of genes from supplementary tables. Genes are given as human symbols even where the study used another organism, and not in the table's order.

Column: 41420_2020_386_MOESM4_ESM.xlsx-gProfiler_hsapiens_7-13-2020_3--converted_alias; 41420_2020_386_MOESM4_ESM.xlsx-gProfiler_hsapiens_7-13-2020_3--name
Caption: (FDR) < 0.1 and a P value < 0.05, is presented in Supplementary Table **S1**  Table S1
Genes (24): PDXP, EXOSC6, TGOLN2, PLPPR2, RNASE4, RIOK2, RBM14-RBM4, NTN3, PLPP1, GALR3, ADGRG1, CHMP1B, VPS28, CABP2, TNS2, TMEM179B, DLK1, RBSN, CLDN25, GCC2, PCDHGC4, ZNF512B, APBB3, ADGRE5
